Paper: PMC5041189
Source: Rummagene, which extracts columns of genes from supplementary tables. Genes are given as human symbols even where the study used another organism, and not in the table's order.

Column: cdd201647x1.docx-0-Genes
Caption: Click here for additional data file
Genes (23): BMPR1A TP53 CTNNA2 BRCA1 CCN4 STK11 WT1 NBN HBP1 CTNNA1 GPC3 PTEN KRAS CHKB TSC1 EXT1 SMAD4 WRN SPOP SMAD3 PTCH1 TSC2 CHKA
